Paper: PMC9376248
Gene lists read by software from the paper's tables and supplementary files (Rummagene). Names were converted to human gene symbols, whatever the organism studied; row order is not kept.

Column: fonc-12-954329.nxml--Target
Caption: **Table 3**  CircRNAs involved in CRC glucose metabolismGLUT1KLF14CKS1BMYO6ACTG1PFKFB3FOXM1PKM2AMPK
Genes (15): SNAP23, PDK2, VHL, PDHX, FBXW7, HIPK3, HK2, PFKFB3, SLC2A1, LDHA, SPOCK1, PRKAA2, SDHB, PKM, CDK6

Column: fonc-12-954329.nxml--Targeted_mRNA
Caption: **Table 3**  CircRNAs involved in CRC glucose metabolismGLUT1KLF14CKS1BMYO6ACTG1PFKFB3FOXM1PKM2AMPK
Genes (8): MYO6, KLF14, CKS1B, ACTG1, PFKFB3, PKM, FOXM1, SLC2A1
